Paper: PMC7264384
Gene lists read by software from the paper's tables and supplementary files (Rummagene). Names were converted to human gene symbols, whatever the organism studied; row order is not kept.

Column: Table_1.XLSX-Table_S1-Unnamed_1
Caption: total, we collected 104 published lung cancer prognostic biomarkers verified by IHC or qPCR (**Supplementary Table S1**)  Click here for additional data file
Genes (97): EPAS1, TGFBR2, PTX3, CP, IMP3, SLC2A1, FOXM1, NFAT5, BRMS1, HSPA5, VIM, MECOM, TNFRSF11A, AQP1, RANBP9, CEP55, RRM1, ANAPC11, CDKN2A, ALK, DDIT3, OGG1, PROM1, HSF1, PDIA3, TFAM, MCM2, TMEM100, CPS1, SHCBP1, TERT, PLAC1, CXCR4, CCNB2, KLF6, RTRAF, CCDC88A, NCALD, NRARP, S100A16, CALR, KLF15, YWHAZ, STUB1, ALDOA, B3GNT3, MACC1, STAT3, GINS3, LMO4, SACK1A, ROMO1, PKP2, PGAM1, LGALS1, XBP1, PDK1, TOP2A, MAGEA3, LAMTOR5, RPRD1B, LBH, NCAPG2, LAPTM4B, NR5A2, TNFRSF1B, DACH1, BECN1, BIRC5, TTF1, CLDN6, MKI67, CD274, SMARCA4, CRIPTO, MAGEC2, TACC3, FGF1, NES, PAF1, RNF38, GINS1, EPHB2, TP53I3, PCSK6, KRT7, SOSTDC1, SPP1, KIFC1, OGT, EPO, MAP4, MXRA5, RABL6, F11R, IL32, FSCN1
